Paper: PMC5253631
Source: Rummagene, which extracts columns of genes from supplementary tables. Genes are given as human symbols even where the study used another organism, and not in the table's order.

Column: ncomms14121-s6.xlsx-Primary_Recurrences_or_mets-Unnamed_2
Caption: Supplementary Data 5Mutational events of paired NPCs: primary/recurrent, primary/metastasis, and metastatic site 1/metastatic site 2
Genes (1233): SRRM2 FOXN2 LPCAT3 STX7 CPAMD8 BUB1 PPFIA2 NDOR1 TRIM46 ZNF613 PDIA5 NIPA1 LMAN1 POLR3A LMNTD2 FRMPD4 KRT83 GRPR ASCL1 GPS2 COL15A1 LYST TEX13A PRCP CYP2S1 EPG5 CLDN18 EIF4G1 GFRA4 SLC39A7 PRRC2C ZNF436 ALDH1L2 TJAP1 WDCP MED15 CYP1A1 HNF1A ZNF709 ZNF496 INTS9 ALDH1A2 ABL1 SIRPA HTR1A URGCP WDR87 NPAP1 DSPP MYCBP2 RBFOX1 ZNFX1 NUP160 RANGAP1 CUBN KIRREL3 PMM2 DOK3 PRKG2 TRIM51 ANKRD36C ANKAR VDAC3 SEC63 TRPC3 DHX16 MCM8 GOLGA6L2 BRSK1 CEBPB TRIM24 NECTIN3 LAMP1 SIGLEC1 HCAR2 PRDM14 WDR90 TESC TNRC6A TGFBRAP1 WWC3 MEOX2 PDCD2L ZNF780A RGS6 ITIH2 TLCD4 FBXO43 PLEKHG3 SYNE2 RUFY1 ZBTB40 PARP1 TBC1D31 CDC7 DMRT3 EPHB6 OR6M1 ZNF429 EEA1 IL1R1 DLGAP4 SGSM3 PHIP ATG2B PIK3CB UGT2B7 RAI1 SIN3A PPIG CDHR5 OR5D13 MUC4 CIPC NAV3 ACE RNF128 TMX3 CPAP PRPF38B RFC2 EPB41L3 ZNF92 OR14C36 PTDSS1 HPS4 ZNF627 ZNF318 CNOT1 KRTAP1-5 OPN5 RPL12 SYK MYBPC2 FANCI COQ8A TTC7B LBR HERC1 ZBTB21 ATL3 ATAD1 HELZ PRMT9 CCDC97 DIS3L2 NUP205 ULK4 TANC1 EBPL ATE1 CHGB LRP1 IGSF10 NEFH SLC68A1 TPX2 PTEN ZFP30 ZNF93 AMPD3 ZNF335 LFNG KCNJ12 SRSF3 EPB41L1 DGKI SLC22A4 PLXNC1 STAC3 CD3G NBPF3 HSF4 MERTK H2AC20 POTEC FOCAD WDR70 POLA2 POMGNT1 PPP1CC ZNF208 SFSWAP CYP2R1 ZNF107 ARHGEF12 ARRDC4 TRIM47 SUPT16H HROB PEX1 MYO3A OR1S1 ZNF695 SEH1L SPATC1 AGBL2 ITM2B GATD3 CPA3 DDX5 NPHP1 CTNNA2 PARS2 DENND2B H1-1 OR51E1 CEP128 KALRN APH1B FBXO22 ZNF138 ALDH1A1 PPM1J MAGEA6 DPP10 DNAI7 KRTAP10-6 IQCE KLHDC10 ZNF676 MYH4 ZNF730 CEP290 TNFAIP3 MUC3A SLC67A2 PPP2R2D CNTNAP2 FLG DNHD1 SCAF11 BUB1B PRKDC HERC2 KNTC1 SLC25A15 ITGBL1 ZNF596 OR4C16 GALNT10 RPRD2 TMEM41A AFDN PCDHGA1 TIE1 ZNF557 DZIP1 VPS13C SOAT2 ANK3 DMBT1 RFTN2 CHRM4 ZNF430 ZNF79 PICK1 CLPX ATP2B4 NEB DNAH7 ZSCAN20 ANKRD52 AKAP11 MAST4 IQSEC3 DZIP1L WDR93 MUCL3 CCDC7 PCIF1 SYNJ2 DAB2IP SPINK5 ZFP57 COL19A1 SLC4A10 DLG3 ATP6V0A2 CNTROB OR1M1 LURAP1 SNX21 SIL1 H1-5 RTL3 PDK1 IL36RN ROBO2 CTBS RECQL MSH3 VPS26B C3 PLIN4 SI EFCAB14 ST18 VPS39 HRCT1 IFNA17 PIK3C2A MED20 HNRNPDL ZNF236 RAB27A PLK2 KIF13B TRIB2 ZNF250 PRB2 ZNF814 OR52H1 ACTRT1 TTC3 BPIFB3 CBFB LRRN3 HNRNPA1 ZNF729 SCAND3 ZNF415 ARID4A LSM7 AP4E1 PREPL TSC22D1 AASDH HRNR HECTD4 CCDC106 FMNL1 MOB3C UBE2G2 PGK2 RHO PTCH2 NYNRIN PKHD1L1 ZNF142 ISLR2 RGPD4 SLC35G3 DGCR8 PITRM1 MMADHC BLTP1 USP36 CNPY3 LRP8 NCAPD2 KCNN3 ADAMTS17 NUMA1 BRD4 AXDND1 OR10G8 ZNF185 LMX1A CACNA1A GNPTAB GOT1L1 DNAH1 AKAP13 TMEM38B RSPH3 SORL1 DIPK2A NOLC1 CYP4V2 HSD17B6 TACC1 IFI30 RPL3 KDM3B CYP2U1 TRAK2 PPL MFSD2B LETMD1 MBD4 SPAG9 HDC ZNF608 GLCCI1 ZFAT LRP6 ATAD2 AKAP8 DMXL2 PCM1 HFM1 DPM1 REXO4 AP1G1 SPTAN1 ARRB2 GAL3ST4 EPHA2 DCHS2 QPRT SOX9 CDC20 ATP5F1A LRIG2 UGT2B15 ADK NXT1 ADAMTS9 DCAF4 ATRX INPPL1 PSG8 GEN1 SEMA4D NCOA6 ADIPOR2 PCDH19 GPX1 ZNF334 ERBB2 KIF27 R3HDM1 HRAS KCTD16 UBXN11 CCDC54 PCNX2 ZNF845 STRN4 LIMK2 TRIM44 TBX3 HPGDS KCND1 GTF2H1 NEDD4 ADH6 EZR RNF24 SLC9A3 STX8 ADRA2B DHX57 CDH16 GRM1 TROAP CHRM5 FLG2 WRN PLCB2 LARP4B AGL RPL7L1 LRRC41 TRPV6 STAB1 NR2C2 PFKP BEX3 ZMYM4 DST ABLIM3 ATF7IP CCDC14 ACTG2 ZNF778 ZNF546 A2ML1 PCDHA13 STRIP1 C1orf116 C2orf42 ATP6AP2 ZNF732 ATP1A4 ERC1 FIRRM RREB1 PCDHA4 OR4D9 ARFGEF3 IQCN VCAM1 EDEM3 RSPH6A OS9 ITGB5 AKAP17A HASPIN ACP2 ZNF675 ZW10 KLHDC7A DHX15 NALF1 ZNF420 SPECC1L ZNF678 LUC7L ZNF626 PIGU PFKFB3 CPT1A COL5A1 RIMS1 SH3BP5 PCDHA7 GREB1 TP53 CPT2 ZNF649 RAB19 KSR2 HAUS5 CAPNS1 CBL ZNF473 AP4M1 PTN EP300 EIF5B PI4K2A AHNAK STAG3 MLLT1 TMEM74B GTF3C1 TMCC1 EPCIP NRG2 NME7 CCDC30 D2HGDH ADRB2 SLC12A5 DDN CCNJ HOXA2 ZNF160 RBM4 RP1L1 TENM1 SNAP47 FCHSD2 CENPE STRADA PRB3 OR10V1 SRRM5 ZNF267 SOD1 MIB1 MYO10 NAE1 LARGE1 ZSWIM5 ZNF154 RFX6 LANCL3 LSM14A XPO6 MUC6 PARP3 IL17RE UTP20 LTN1 SLC16A3 RCC2 CRPPA ZNF592 GART SHPRH FLNA TSPYL5 ACLY SRBD1 DNAH9 SLC12A8 SMC5 CCNB1 TERF2IP FOXB1 GRAMD1A SLIT3 ADCY5 ABCA10 CHD1 MYH15 NRP1 ZNF714 GLDC ZC3H18 ZC3H12A CTPS2 NFKBIL1 CDO1 ZNF225 KATNA1 ICE1 INSC SERPINB10 CETN2 KNSTRN SLC16A14 CHRNA5 CCNE1 MED12L SLC19A2 SPTA1 LTBP1 SNRNP200 BDP1 CEP104 TSN ZFX LYSMD4 KIF21A DRD3 ZNF195 NFXL1 ZKSCAN2 SYT13 TOP2A SEC24B ANO3 CELSR2 PCED1A ESR2 FAM221B OCA2 FBH1 TGFB1I1 PCDHA3 NBPF9 SSRP1 DNAJC14 FAM20B GATA4 DMAC2 TRPM4 USP54 PPP6R2 CCN6 COG1 KIF22 ARHGEF10 ASPHD1 RSPH4A HDAC9 ADGRV1 C17orf75 C22orf39 FASTKD2 ROS1 ZNF254 ZNF479 RPTN MYO15A TCEANC2 WARS2 SLC38A10 MAPK8IP1 CRAMP1 SLC5A2 ZNF724 DOCK10 WDFY3 ZNF257 GLRB FIP1L1 PPP1R15B SOS1 RNF26 OSBPL5 SP110 PCBP3 KCNQ3 RRP1B CEP78 RFPL2 MIB2 MUC5B RPP38 PAX5 GTF3C2 ITGA7 SCFD2 BTAF1 ZNF521 MED13 CDS1 EIF2B3 ZNF431 RPL22 CACNA1S NIPAL4 NRAS HTR2A CUL4B CR1 ADAMTS18 HCN1 OR4M2 CPSF3 PNPT1 COG7 PLXNB2 DIPK1A AHNAK2 EHMT2 CTIF KRT81 PKP3 OR9A4 AGO1 GCLC RRM2 KIN SLC18A2 ZNF680 ABCB7 MASP1 TRAF3 ZNF721 ZBTB7C DBT MOB3B ZNF117 MFAP1 PLEKHG1 GRIK1 TMOD2 MAPT CYP2D6 TTN KIF5B PPP6R3 FNDC8 OR11A1 AS3MT ZC3H13 BRD8 TRPM7 FBN2 TAS2R20 TALDO1 WDR33 MXRA5 SCN1A ZNF708 WDR73 ANKRD36 CCDC28A SCN4A CPNE1 FGF14 PRR11 RUNX2 SLC5A5 ARID1A PCLO QRICH2 COL6A3 BPIFB2 SLC25A45 ANK1 UBAP2 JAKMIP2 ZNF777 TCTN1 NUFIP2 SAMD9L MAP2 ANKRD44 CSPG4 USP14 FOXP2 NWD2 ETV4 TMEM121 MAP2K4 FSTL5 L3MBTL1 WDR20 CYFIP2 CDH18 FN3KRP VCP ATP6AP1 MDFI GOLGB1 DECR2 RAB37 DNAJC11 HPS3 SNX33 SRSF7 ZNF502 EIF3M ZFYVE26 FNIP2 PAX1 EFCAB6 SIK1 ZNF256 MAGEB6 ZDBF2 FILIP1 ZC3H11A CYP4A22 DOT1L RASAL2 BSCL2 PRDM13 FAM171A1 DCLRE1C RRAGD PPEF2 WDR11 GIGYF2 GPER1 HOXC6 NSG1 ELP4 HIPK3 SSC5D CEP76 DPY19L4 OR51D1 PPM1A GPATCH3 ZNF57 CNTNAP5 ESRP1 NAAA NCOA7 TMEM164 SYNE1 TMA16 ANKRD22 TARS1 BAP1 WNK2 SH3PXD2A PPP1CA TRMT2B CPA5 MFSD6L HEATR1 KLK1 ZNF555 CMIP OIT3 DDX24 HTT LHB CDHR3 SH3D19 SGMS2 SLC25A12 CACNG3 CCDC88A NFKBIA PIK3CA ANXA11 ZNF713 NBPF10 CAVIN1 SNAPC2 SLITRK1 ABCB6 ADAMDEC1 ZIC1 BOC CLYBL ZNF493 IKBKG SRGAP2 DBH FMN2 LOXHD1 ASH1L TMEM117 KRTAP5-10 ADAMTS3 CHD2 ZNF726 MUC16 MYO9B ST6GALNAC5 FSD1L CCND1 OR56A3 ADCY8 IRF5 FAM177A1 PLXDC2 SHOC1 AFF3 MEIS2 ZNF682 NFE2L2 POC1A HACD1 MUC17 SCRIB TENM2 SLC37A1 HYDIN CRYAA OR10C1 OLFM2 PZP NCAPH2 CD93 DNMT1 CORO1C MADD SLC25A5 CFAP65 CCNB1IP1 SERINC3 NID1 PLEKHA7 RARS1 SLC7A9 ZCCHC18 ANXA7 TMEM121B ITSN2 TCHH EVC2 WDR64 EHMT1 BEND7 TAS2R30 TAOK2 KRT40 CASK CFAP20DC OR1L4 ZNF90 ZNF43 H2BC11 SUCO FBXW10 TMCO2 TRIOBP SLC39A13 HERC5 GLT6D1 FANCM ZNF85 LRP2 ZNF416 PIK3C2G RBM3 MST1R PDE4B DRICH1 JPH1 PRG4 CNDP1 MDH1 F5 CGNL1 GPM6B PRLHR TAF2 RAB13 LMTK3 ZBTB10 MIOS SMC2 NCOR1 OPN3 NPIPB5 MLLT3 KRTAP4-3 NFATC3 SPAG5 ZNF699 BORA KRT23 VCAN ZNF506 PRPF8 EPRS1 HAUS1 PRR12 GMPR2 DOCK7 TOP3A ZNF536 SBSN GRHL2 NPTX1 RBM12B TOX CADPS APC TMPRSS3 NLRC5 ARHGAP32 AFAP1L1 RHEBL1 KIF21B ANKRD28 TCF7L2 ZNF98 HECTD1 DGKH HECW2 GABRB2 BTG4 BRF1 EPS8 OR14J1 BYSL DAZL DDX3X KIFAP3 MN1 HOXC8 MMRN1 APOM RRH ZNF385B VSIG1 CAPN9 GLT8D2 SLC34A2 SYNJ1 HNRNPCL1 CALM2 FCAR GLE1 MMP16 SP1 RTN2 ZNF32 PCNX3 NCAPD3 TBX21 EEF1A1 EVPL DNAJC16 PSMC3IP TEAD4 SASH1 RPL10 ST8SIA4 ANKRD30A ASRGL1 OR5F1 ITFG2 ORAI2 TUBA3D UTP14A GJA10 PKN1 SLFN12 ATXN7L1 ZNF17 NIPBL SEC14L2 LRP2BP RC3H1 BICD2 FAM193A KRTAP9-1 SLC49A4 MSH6 ATP10B DNAAF6 CTNNA3 GCK DNAJB6 UPF3A SLC8A2 NTM TPR ACOT6 NAT8 CCDC40 MYH2 PSMB5 ADSS2 PTPRT UTP6 PKD2 HOMER3 MIA3 COL5A2 SLITRK2 OR5D16 UBXN7 PRSS3 BLTP2 REV1 ZNF347 ZCCHC2 OGDH LY9 SLC2A8 UBE2J2 PKM PON3 PHF3 GDF10 CCDC180 NKAPL ZFAND1 SYT10 CHD8 MCCC2 FAM47C DSP TAGAP HIC1 USP13 KPNA6 ZNF91 BOD1L1 PHF13 YTHDF3 ARMH3 GPRIN3 ATM SIRPB2 MLC1 PRKRA PITHD1 NRP2 TRPM1 SLCO4A1 SCNM1 PPP1R7 ASNSD1 AGO2 SPEG RSF1 NRIP3 SEMA3C TEKT2 DROSHA ADCY2 KLHL11 FMC1-LUC7L2 SLC15A5 ZNF700 KASH5 FOXO1 GXYLT2 ZNF28 ZNF280D TAB1 ZNF600 MYH10 SLC16A9 SLC9A9 OR9K2 ZNF570 WRAP73 MKI67 PGAP4 BCAS3 CXCR1 EXOC2 ARHGEF15 TBC1D14 ZDHHC5 KIF6 MTF1 TIRAP KIF20B RPL23A ASS1 MED9 ZNF829 COL25A1 LARS1 RYR1 SLC1A3 RIPK4 NFIB ANXA13 SHOC2 MCM5 DCTN4 NTF3 KIF1B IPO9 HCAR1 MED13L COL9A2 BRPF1 CD209 NCOR2 ZNF737 FZD1 COL4A2 DKK2 ABCG1 ZNF48 MAP9 ZDHHC21 COL1A2 MCOLN1 KLK8 HTR3D CLOCK DNAH5 EMP2 ANKRD13D CD1E ZNF99 ZBP1 NAPSA ZNF850 BRINP2 ADORA2A TRMU GPR37L1 ANK2 CRNN ANKRD17 PTPRF TPO HIPK4 PRDM15 CHGA

Column: ncomms14121-s7.xlsx-15_NPC_WGS_Structural_variants-Unnamed_1
Caption: Supplementary Data 6Structural variants of 15 whole-genome sequenced NPC tumors
Genes (352): ZFPM2 RDX SLC44A5 AMPH ARFGAP3 CPEB4 MROH5 MGAT4C ASTN2 RUNX1 NEB DARS1 NADSYN1 AFF1 POFUT3 ANKS1B SARNP SCAP ECPAS SZT2 TTC3 PHKB MAK ATP6V1H COL19A1 ANKRD36B KIF2A ATG14 RAB5B KIR3DL1 CLU RALGAPA2 PRPF40B ADGRB3 MED13 ST6GALNAC3 TTC28 PIK3C2A TMEM131 PLSCR4 NSMCE2 UCKL1 AZIN1 CLSTN2 CEP135 BPNT2 HBB KDM4C ARHGAP44 RBFOX1 NNT PDE4D TRAF3 KIRREL3 TTN GPR68 CYP11B1 TCF7L2 SCFD2 ANAPC16 PLCE1 MAP2K3 TMEM132C NUAK1 INPP4A PEBP4 ERBB4 SEPTIN9 XKR6 FAT2 CDC42 DRC12 HP RBPMS XYLT1 EFHC1 ITPR1 MORC2 MAML3 AMOTL1 PARD3B MAGI3 PREP ROBO1 ADGRL2 PCDHB11 CYLD CEP57 GSTM4 GABRR2 GRIN2A PCDH11Y PIK3R1 ANKRD30A PRELID3A MAFG TANK KLRC2 PPFIBP1 CSMD3 UBASH3B SMYD3 ANKRD36 CAMTA1 HEATR4 EDARADD ATP6V0B CIITA NPW TP63 MIA2 SKIL DNMT1 NUMA1 CTSO CYP2C9 ATXN1 UVRAG R3HDM2 HLTF TNN AKAP6 ARL8A CHRNA9 PTPRN2 DIP2A MAPKAP1 BAIAP2L2 RGMA SVIL LUZP2 ASCC1 BTBD8 APOBEC3F ATAD3C KCNG2 CNTLN USH2A PIBF1 CENPE DNAJC13 ATXN7 SCYL1 RPH3AL AGO2 KMT5A RPS6KA1 GBE1 MYO3B PCDH7 UNC79 AFDN ARHGEF12 NAV2 XCL1 KANK1 PTDSS1 ARHGAP10 RGL1 ECT2L AHNAK2 MGAT4A PLAC1 THRB RSPO2 RABEP1 RCAN1 AP3S1 HLA-DOB MPDU1 JARID2 PARN STAT3 INSL3 WDR55 PRSS1 RHOT1 NTN1 BLTP1 ARHGEF10 HIVEP3 CLDN1 ERG CHCHD7 FYB2 GNG2 CDH12 GDI2 RTN4 TPSAB1 PCYT1A FSTL5 PACSIN2 NCEH1 FHIT ATRN MED15 TOP6BL DNAH6 FAT4 PROM1 LRP1B ATP8B1 NAGA PRRG4 SNRPD3 FCGBP ADCY5 TPRG1 CNR2 TRIM2 MSRA CCDC83 EYS CSMD1 JADE1 ANOS1 LSAMP SKA3 DIP2C CTNNA1 PLSCR2 DPYD STAG1 FKBP6 OTOA CHLSN ANK2 TRAM2 NPHP3 ATG10 STAMBPL1 HELZ KCNJ6 ADCY10 FAM220A MSL2 SSBP2 GRM7 MED26 ANKRD44 PTPRR SPSB1 RSBN1 KLRC3 CNTN4 RPS2 TXNRD3 ZNF808 PPP1CB ATP11A RABGAP1L ZNF320 RECK IFI16 NPAS2 DNAH14 CASK CYP4F2 CPVL BCAR3 DERA SYNE1 FANCL KMT5B KLHL9 CAMK1G CDH7 ADGRL3 KYAT1 BANP SNCAIP KIF5C PLEKHG1 MUC19 PRRX1 BBS5 APOBEC3D RANBP2 ZNF799 SPTBN4 DIAPH3 MCF2L SERINC2 DPP6 PTGFRN KCNB2 RAB6B AMMECR1 MTERF3 MTAP RBMS2 SLIT3 AKR1E2 BIN3 LETM2 PLEKHB2 TECPR2 GRID1 NHSL1 PRKCH KCNU1 HBA1 ZNF160 DOCK8 KIF1B ARSB TIMMDC1 PRKN U2AF2 EPB41L2 ABHD12 RASSF5 MUC5AC CRACDL ALDH1L1 IMPG2 SETD2 DLGAP5 PRB1 ATP2C1 EXOC6 SLC9A9 CBFB GAB2 PRKCZ KMT2E ATF7IP KDM6B SMAP2 USP48 IRF9 CDH4 WDPCP ROBO2 SPARCL1 CHODL IFITM2 ING1 ABTB2 NRP2 GNGT1 KCNJ15 AUH KCNE1 UNC5D GRIK2 PDPR HS6ST1 CCDC7 CTNNBL1 VRK2

Column: ncomms14121-s7.xlsx-15_NPC_WGS_Structural_variants-Unnamed_4
Caption: Supplementary Data 6Structural variants of 15 whole-genome sequenced NPC tumors
Genes (352): PLCE1 RPTOR CAMK2D RAB41 NCEH1 CSMD1 ABCC8 CDH12 EFHC1 MSH4 HIF1A PCDHB12 CTNNA2 CDH4 KLRC1 NUAK1 TP63 TMEM132C PCDH7 MUC5AC PLEK2 TMEM119 CAMTA1 PRRX1 EPB41L2 ATP11A USP2 AQR ATG14 KIF5C ADCY10 PRPF40B DIP2C ASTN2 DNAH14 BLTP1 NEB DNAH6 FBP1 DLG2 KCNG2 SELENOT SPECC1L GBA1 MAK FAT4 LRIG3 BIRC2 FAM222B TRAF3 MAPKAP1 CUL5 RMND5A NR3C2 KCNE1 TCF7L2 R3HDM2 CPVL SMAP2 ATRN ASCC1 ANKRD36 ROBO1 TNN ABHD12 SNX19 SCFD1 CRACDL MYO3B NAGA ZNF415 PACSIN2 BCL9L KIRREL3 PCDH11Y MIPOL1 TOP6BL FCGBP ANKRD44 VWA8 KCNJ6 ECT2L PES1 UBASH3B MORC2 DSCAM IMPG2 EXOC3L1 SMYD3 KMT2E RTN4IP1 AFF1 MAP2K3 KCNJ1 DMD HINFP PLAC1 KCNJ15 DPP6 TTN MAFG SND1 ANKRD18A HBA1 TMEM131 LRP1B WWOX PRPF6 PRKCH CLSTN2 RBPMS AHNAK2 CHEK2 PLSCR2 BCAR3 RGL1 CUX2 ARHGEF10 ATXN7 ALDH1L1 ARHGEF12 SEMA3D APOBEC3F FSTL4 CSE1L RECK RBMS2 RASSF5 BANP ITPR3 ZBTB38 LPIN1 ADGRL2 PARD3B ZFPM2 PTPRN2 HP SCN2B SCFD2 CASK RIC1 PDE4D NTN1 NUMA1 GABRA3 SPSB4 ERBB4 BRWD1 LDLRAD3 ACOT2 ZNF423 RALGAPA2 RUNX1 HIVEP3 FAN1 ZNF808 CTNNBL1 TTI2 ACVR2A NLGN4Y CCDC7 AMMECR1 AMOTL1 PTPRR AFDN ATAD3B MICU3 CDC42 RITA1 BBS5 GAB2 HBB DYNC2I1 PLEKHG1 RPH3AL KHDC1 CLEC16A PRELID3A MGAT4A PCYT1A RNF24 BDH2 PTPRD CPQ ST6GALNAC3 IRF9 FSTL5 FYB2 HS6ST1 SKA3 MAML3 GNG2 ADAMTS18 AMPH UIMC1 USH2A ACAT1 TMEM107 IFITM1 ORM2 PLSCR4 SOX5 CDH7 ATG10 ANAPC16 TGFB2 WWTR1 ZNF443 MED15 LETM2 THEMIS AUH TTC3 CHODL CYP11B2 XKR6 ROBO2 TTC28 MPDU1 PKHD1 GLRA2 GRID1 RSPO2 BRIP1 CHLSN NSMCE2 AWAT1 GSTM1 MAGI2 AKR1E2 CNTN4 NDEL1 CELA3B CYP4F2 SLC41A2 PPP2R3A TTLL1 MPPED1 MSRA MROH5 AP3S1 STAG1 DIP2A RCBTB2 KMT5B TMEM268 SARNP RHOT1 ADAMTS2 ATP10A KLF12 HFE CCDC14 MTERF3 KIR3DL2 MGAT4C NT5DC3 FRRS1 TOMM70 GBE1 PTPRQ XCL1 CYLD KYAT1 NSG2 HLTF ARFGAP3 SVIL KMT5A PDS5B SCUBE1 U2AF2 MUC19 GRIN2A RBM47 CYP2C9 ATP9A PRB1 OTOA HSF2BP CENPE ATXN1 ATF7IP CDH11 UTY PLEKHB2 LRCH3 GALNT5 KCNB2 CSMD3 FHIT ANKRD36B SPTBN4 RBFOX1 MCF2L CTSO ANK2 HLA-DOB GNB5 MXI1 MIA2 TNFRSF10A KDM4C DRC12 PDPR RNF103 GAS7 RAB27B KIF4A TNIK SYNE1 PRKCZ ARHGAP44 SCAI INTS4 LUZP2 GNB4 SLC9B2 CHST11 SIKE1 ZFP64 CCDC178 SSBP2 SCYL1 DIAPH3 ARR3 NAV2 GNGT1 TIMMDC1 DDB1 SNCAIP CADM2 TSC2 SERINC2 ANAPC5 ANKRD30A TGFBR2 SPARCL1 FKBP6 UNC79 RGPD1 RABGAP1 RESF1 TECPR2 SOCS6 SEPTIN9 VRK2 STAT3 ANOS1 CEP126 ABTB3 CAMK1G

Column: ncomms14121-s10.xlsx-Validation-Gene_Name
Caption: Supplementary Data 9Validation of sequenced variants
Genes (384): TEX13A SYNJ2 SOS1 AGBL2 ST8SIA4 KIN SEC63 ADAMDEC1 RELA STAC3 MARCHF10 CPT2 PRR11 IFNA17 ZNF596 EPB41L3 TLK2 ASCL1 RFPL2 PGK2 TOP3A RBBP8 ANKRD13D MED15 NRAS CAVIN1 SIRPA CBFB LSM7 NFKBIL1 ANKRD44 KIF27 FOXP2 ADGRV1 DROSHA ESRP1 ACTG2 MED13L ZFP30 HLA-A CDC20 ALDH1A1 KIF1B AS3MT PSMC3IP EPHB6 ZNF626 PAX5 NTM WNK2 PPM1A H2AC20 BCAS3 YTHDF3 SERINC3 NOTCH2 OR1S1 ATE1 ZNF335 KLK8 SEC14L2 TMA16 HTR1A PCBP3 NIPAL4 MUC7 GON4L ZNF546 DENND2B CR1 ORAI2 HPS3 NRG2 MSH2 MYO3A IFI30 USP26 IRF5 WDR87 MTOR LMTK3 COL5A2 MLH1 NEDD4 DHRS4 VDAC3 PRPF38B ANK2 MFAP1 CCND1 RSPH6A HLA-B CTNNA2 NSG1 ZSCAN20 DGKI ZNF93 SMC2 KLK1 NPAP1 HOXC8 TCHH BOD1L1 RFX6 ZDHHC21 ZBTB7C LRRC41 KRTAP5-10 GMPR2 CYP2S1 AASDH CXCR1 NLRC5 INSC GLDC ARHGEF12 MST1R MXRA5 BUB1B CRAMP1 ZNF536 COL4A2 GPER1 HACD1 RP1L1 GRM1 HCN1 TMEM121 TENM2 MSH6 RNF128 TIRAP BYSL GLRB ZNF713 MYO9B VCAM1 NRP1 EP300 GXYLT2 ARMH3 PLEKHG1 TAOK2 PNPT1 EPG5 NPIPB5 FBXW7 SLIT3 CYP4V2 ROS1 TTC7B KIF20B ZNF208 DZIP1L HRAS SMARCB1 ZNF730 TTN IL36RN QRICH2 ALDH1A2 DNAAF6 EPB41L1 MUC16 DDX5 ARFGEF3 AP1G1 UGT2B7 PIK3C2G RIMS1 CTBS PIK3CB SMAD4 OR56A3 ARHGEF10 NAE1 BEX3 ZBTB10 D2HGDH KMT2C GLT8D2 PARP1 ZNF280D EEA1 CDHR3 PRSS3 CUBN NAT8 ATXN7L1 MLC1 KIF21B TRAF3 GEN1 CCDC88A ZFAT MIB2 MAMLD1 CHUK POC1A MOB3C SYNE1 RYR1 LARGE1 SLC7A9 ATG2B PCDHA13 VPS26B NWD2 SLFN12 FOXN2 UTP20 WDR11 AHNAK MAP9 ATP5IF1 PTPRF MLLT1 UGT2B15 SLC12A8 ABCB7 DMRT3 COL25A1 USP36 CAPN9 CDKN2A PSG8 A2ML1 DCLRE1C OR4C16 LURAP1 MAP2K4 SCFD2 APC HSF4 TP53 PCDHA3 CNTNAP5 CYP2R1 ZNF814 GRPR ASPHD1 STAB1 PCLO MYH10 ZW10 TMEM164 SLC16A14 TRIOBP OR9K2 NOTCH1 OR5F1 PAX1 ZNF615 RHO KNTC1 UBE2G2 MTF1 PRMT9 PDCD2L MYH15 DSP ATP10B FBXO22 UBXN11 PPP6R3 DOT1L NIPA1 RB1 CYP2D6 TMEM41A BLTP2 SLC35F5 SI FMNL1 PTEN PRPF8 PCDHA7 RGPD4 KRTAP1-5 CYLD PRB3 CYP4A22 ADRA2B RSF1 DMAC2 MED12L BICD2 RREB1 SRRM2 TMX3 KIF6 MIB1 DDX3X ZNF160 CPAMD8 ITGA7 FNIP2 PREPL CNPY3 ZC3H12A RIPK4 RRAGD KCNN3 FBH1 KIF22 CCNE1 ADCY2 SUCO C17orf75 BSCL2 FIP1L1 BRF1 FAF1 FGFR3 KMT2D DBH CFAP20DC VCAN EIF2B3 DZIP1 NFKB2 ACLY MLLT3 KRAS MAST4 NF1 CTNNA3 ZNF416 HERC1 EPHA2 TNFAIP3 KIF21A PPFIA2 TRIM48 LTBR PPEF2 AGO2 ZNF430 SLC9A3 ZNF28 VSIG1 SAMD9 HERC5 MSH3 PCDH19 ZC3H11A TMCO2 FLG NFKBIA RHEBL1 SLC35G3 PKM ADIPOR2 KCND1 CSMD3 ROBO2 KASH5 SIK1 SLC12A5 SYK EFCAB14 SLC4A10 TRPC3 CACNA1A SEMA4D OR10G8 RRP1B PRB2 GJA10 SOD1 CDHR5 MMRN1 NCOR2 ATP2B4 RANGAP1 CACNA1S MYH4 PIK3CA EXOC2 GIGYF2 PPP1R7 RNF26 DOCK7 BOC

Column: ncomms14121-s4.xlsx-WES-MutSig-CV-97_set-Unnamed_1
Caption: Supplementary Data 3MutSigCV 2.0 analysis of NPC
Genes (231): MCM7 CALHM1 TTC7B ROR1 ZBTB5 NRIP3 C1GALT1 MBD4 EGLN2 EEIG1 DGKG FN3KRP DYNLT2 TEP1 ISCU NR2C2AP VRK3 ELOVL4 COL5A2 ABLIM3 EIF2AK1 ADAM22 PLIN5 SLC8A2 IL26 ITGB6 DARS2 CFAP221 BEX3 GABRB2 NPSR1 FCRL6 MED12L MTMR14 CETN2 RRP1B CDCA7 H2AC20 TRAK2 GARNL3 ACSL5 GRHL1 KRT23 PAX5 ZDHHC3 NLRC5 COP1 PINX1 NEFM RPS16 UPF1 FCHSD1 GATD3 TOMM20 CAPRIN2 ST7L KIF23 LY6G5C KLF7 IL21 H2BC3 ZFP57 ZFP42 KCNJ13 SH3GLB1 SGPP1 LRRC27 TACC2 SAMM50 HOOK2 PIK3CA NMBR TESMIN PPM1A KIN ROCK2 LUM SMAD4 ZBTB4 INTS5 PPIG ADD2 G3BP2 SIL1 ZNF182 ANGEL2 MYO1E DUSP9 ZNF714 MUC15 GZMA CYP2A7 TMED4 NRAS ELOA LDLRAD1 SSNA1 TCP11L1 ZMYM2 OIT3 ELF5 BYSL FBH1 SEC61A2 HLA-A RBM3 SMPD3 PITPNM1 TAGLN3 AKR1E2 CDC7 NXT1 KRT12 ZW10 GPR160 FBN1 GOLGA1 FAT2 GFM1 STAG3 HSPA14 TIMM22 SEMA4C DAPK1 CLEC9A PSMC4 CPAMD8 TMEFF2 STPG4 BTG4 PAF1 TRAF3 MYH11 STK38L RUFY1 UBAP2 SLA2 TAFA3 SOD2 AHRR GDF2 IVD CSF3 OR5C1 FBXW7 FLVCR2 LRPPRC SEMA4D ENPP3 ARK2C PCDHGA5 METTL8 NCK1 IDI1 MRPL24 LTBR COG7 MMRN2 GABARAP XRCC5 CYLD RAB37 MSH6 MUC17 KIF22 ATG14 NBEAL1 LCN2 FBXW10 CDC42BPA SUCNR1 PHIP ICAM5 STK32C BEND6 ATP12A DTL ATP5MK WNK1 MXD3 TMCC1 AMIGO2 ESYT2 NCOA7 TGIF1 RPL5 TIGD4 ZNF521 KCNJ15 ZZZ3 ATP6V1C1 TCF19 ZNF90 AGTR2 OR1E2 SCGB1D4 CCDC70 TLN1 XRCC4 CALM2 POGZ MEF2C TP53 ZEB1 NFKBIA SLX4 RGS6 MPIG6B WDR33 IGSF11 SLC9A2 PUS1 APOL6 CHCHD5 USP51 PRKG2 LEP PABPC1L MAN1A2 TIMELESS ADNP STAT2 DYRK4 NUP153 TFAP2A CD74 ERBB3 RNF34 LTB4R RAD9A EP300

Column: ncomms14121-s9.xlsx-Germline_Variants-Germline_variants_identified_from_NPC_patients
Caption: Supplementary Data 8Germline variants identified from NPC patients
Genes (11): NBPF10 ATP5IF1 CR1 MTOR ZC3H11A GON4L NOTCH2 KRTAP1-5 KRAS PAX5 FAF1

Column: ncomms14121-s8.xlsx-dRanger_Analysis-Unnamed_10
Caption: Supplementary Data 7Results of dRanger analysis of NPC tumors
Genes (342): SPATA31H1 PER2 MST1R C1QTNF9B PHF21A ZNF814 GRIP1 PDE6H XKR6 RABGGTB ZNF530 GSTA2 IFNA7 OR2T8 SI UBE3C KMT2E ETV6 NAV3 CTTN WDPCP ZNF714 SEC24C KLRG2 COPB1 MTFR1L RNF220 KLHL38 GNPDA2 CNTN5 ATP13A2 PHTF1 IFT88 CSMD3 TAS2R19 KRT6C ZNF845 HLA-G SUFU CLU TPH1 TTN TDG TLR5 SUCLA2 METTL2B ATF1 PHKG1 EHHADH IARS1 SERAC1 AQP12B GYPC CCDC148 TUBGCP2 ZNF569 CAMSAP2 DHRS4L2 NUDT10 MAD2L1 ATAD3B PTPRC ZNF547 DGKQ FBXW4 TPTE2 EYA3 HPCAL1 SIRPB1 OTOF FARS2 PLCXD3 PID1 PRKN ZNF880 CFAP68 KRTAP10-1 CTNNA2 FCGBP SNRNP200 EBF3 SLFN5 KIF21A CELA2A CUL3 MRPS18A TCF7L1 ERBB4 CACNA1B ZNF124 DNMT3B AGBL4 FOLH1 XKR4 PDSS2 YY1AP1 OTOA CR1 TBP GALNTL6 FUCA1 ZSCAN2 SULT1A2 HSD17B7 STAMBP LILRA2 TIMCC RRN3 MUC4 OR52K2 OBP2B PTPN12 KCNE2 HFE FAT2 FREM2 CFH SLC12A8 WBP2NL KIF2C PILRA PRKRA CASP8 NXN ZNF235 UGT1A9 ITLN1 TRABD2A NTNG1 FAM161A ATF7IP ADK TBC1D19 PPP4R3B EPS8L1 FLG2 RBMS2 DPP6 CDC27 ALDH3B2 ZNF226 KIF26B PTPN14 TTC21B FAM222B ZNF266 SKA3 DNAJC6 SLAMF9 CYP2A6 PRKDC COG5 PABPC1 TBC1D9 DTNA VEZT ANKRD30A MUCL3 RAB40C TNFAIP3 LAPTM4B DTWD2 SLIT3 HMCN1 LILRB5 ASPM NHSL3 TRIM16 COQ10B KRT86 OR13C5 KRT6A KAZN ZNF169 KRTAP5-4 TRIP12 PDCL3 SLC2A5 C22orf42 PPP6R3 TXNL4B COL19A1 TOP2B SKIC3 RPRD2 RNF5 ZNF227 ZNF678 RMDN1 GALNT18 ZFP2 APC KRTAP9-3 NIPSNAP3A PSG11 CCDC171 LCE1E DNAH3 ZNF699 HUWE1 RILPL2 WRN PARL CCDC51 EVPLL ZNF7 GDAP2 LILRA6 KRTAP5-7 GUCY2C ZNF33B TAS2R43 MYH4 C11orf65 PCDHB7 ZNF221 ADGRE3 TOR1AIP2 PAX2 SYNE2 PDE3A AHNAK RBMXL1 ACSL1 PDS5A IFNA17 HLA-A CBX3 ZNF37A CYP2A7 MOSMO IHO1 KRTAP4-8 RNF169 ATP2B4 PAX3 STK17A APOL4 RPL22 FAM47A ZNF615 CYP2C19 USP33 HLA-DRB5 NPAS3 ZNF397 ZNF181 PTPRG NTN4 DRC12 DCST1 RFPL2 SRPRB KMT2C ABCC2 FGFR1 SMAD3 HEATR1 QRICH2 PTPRU HDAC4 MYH13 OXSR1 LILRB2 ECI2 PRSS1 MUC17 ATAD3C REG3G ZBTB17 CELA3B FAM8A1 ZNF184 SPAG16 ZNF829 LRRN2 COBL NFKBIZ KDM4C FGFR2 ZNF211 XCL2 NUMA1 MAP3K13 SLC22A23 DARS2 EPB41L5 ASCC1 TAS2R3 BCLAF1 RBM6 OVCH2 ZNF521 OR2M3 RAD54L KRT32 CAMK1D GNA14 PRR4 DLG2 BRD8 CIITA CPSF4 GALNT5 ZNF559 LOXL3 ADAD1 PSME4 PC DNAH14 BRIP1 AP3S1 ZNF670 HLA-C RPL37A CLIC5 NAT10 TCEAL6 DGKD RPTOR ZNF229 DIS3L2 AFAP1 ATP6V0B ZNF318 FAM13A LGALS9C GLIS1 SPTA1 USP34 ANKRD36 SGMS1 VCL CTBS MUC16 NELL1 GBP3 RABIF AK2 PRSS2 RPS6KA2 LRP1

Column: ncomms14121-s8.xlsx-dRanger_Analysis-Unnamed_11
Caption: Supplementary Data 7Results of dRanger analysis of NPC tumors
Genes (336): FOXK2 EXOC4 UHRF1 ZNF569 ASCC1 SP140L MCAT NXT2 SGK3 RBMX ZNF699 ARHGAP44 PXDNL KIF21A FAT2 ZNF181 ZNF235 SLC12A6 CASP8 FLG2 NTM ZNF615 ABL1 XKR7 LCE1D FBXW12 FILIP1 ZNF227 AACS MNAT1 FAM8A1 FHOD3 ZNF418 FGFR1 LILRB4 CFHR1 ZNF226 VEZT TRPC5 HLA-A ARHGAP17 EXOSC2 CDC27 AK2 CYP2C8 GET1 ACER1 NR1H4 UGT1A7 OR13C2 CCDC32 STAG1 ATP2A2 IRAG2 SULT1A1 TTC38 ATAD3A SWAP70 NRXN3 NUDT11 ALOX12B INPP5D MAPKAP1 USP2 TDG PSG2 NUSAP1 CTTN EML2 NUMA1 FREM2 NIPSNAP3A MKNK2 PCDHB10 HLA-C ZNF521 PITPNM3 ZNF827 ZNF551 SERHL2 GBP3 LILRA2 DIS3L2 ZNF184 SEC24C PLXNA4 KDM4C KRTAP4-9 ZNF17 PRKCB BCLAF1 MECP2 OBP2A NFAT5 PABPC1 MOB3B REG3A B4GALT1 TMEM87A WDR4 FUT8 SKA3 SOCS4 SLC25A5 COPB1 LRP5 MUCL3 TXNRD1 RPTOR SLC26A7 CNTN5 WWOX ALDH3B1 BCL2 GYS2 SARNP XCL1 LAMTOR1 RADIL PRSS3 TPCN2 HDAC8 MACROH2A2 PLCB1 TULP3 ZNF829 GUSB BIN3 CACNA1B AOPEP UST INTS2 PKD1L1 CEP83 ZNF333 ADAMTS2 DCLK1 PRKRA CAPN3 QRICH2 ASB4 EEF2KMT TXNDC16 MRPL14 BRWD1 LILRB2 ATP6V1E1 GNB5 ETV6 SYNE2 ZNF530 ADGRE2 NSMAF ZNF480 ACVR1B RPL37A ZNF33B PABPC3 CCDC6 ASPM NHERF1 RPAP2 CELA2B STX1B KAT7 OR2T12 HLA-B MST1R PLXNC1 SERAC1 EBF3 ALPK2 PTAR1 ALKBH7 SIK2 CSNK2A1 C10orf120 FAM47A PTPRM CYP2A13 KRT5 TSPAN9 USPL1 INTS4 RFPL3 KRT6A MCTP2 SIRPA ATN1 CBX3 RILPL2 PLEKHG1 KRTAP4-11 METTL25 ZNF229 NOD2 ZNF543 METTL2A AUTS2 AGAP6 MAGI3 TCEAL3 LGALS9B PHKB AP3S1 KRTAP5-8 GSTA5 ZFP2 TGM2 ITGAD ARHGAP40 CDKAL1 EPS8L1 BCL2L1 OR2M7 PROSER1 SENP7 C1QTNF9 DLL4 BRD8 ATF7IP MUC17 HPS1 GALNTL5 KIF11 ZNF525 SPMIP2 PLA2G4C ZNF880 FCGBP KRTAP10-7 ZNF169 PGK1 PURG SMAD3 DCC KMT2E ZNF709 HLA-DRB1 WRN GRIK5 GON4L OR8K5 ZNF157 USP39 TPTE CPEB4 APOL1 ZC3H7A RASAL3 WNK1 KRTAP9-4 ZNF141 YARS2 LAMA3 CELA3A ABCC2 C22orf42 ZNF707 SPTA1 USP35 NLK SLFN11 ZNF546 INTS8 ABCC9 ZSCAN2 FGFR2 MED9 ADGRE3 BAALC NTAN1 TTN KRTAP10-3 MYH1 BTBD7 LILRB1 NAGS IFNA10 TK1 ANKRD30B IFT54 YY1 MUC16 ZNF431 COL1A2 EPHA7 EMILIN2 FAHD2B LILRA3 PRKN MOSMO CBFA2T2 CLU KRT35 ANKRD36 TAS2R30 ANKRD36B DYM FADS1 PRR4 ANO5 FANCC KRT83 USP34 EVPL HLA-DPB1 IGF2BP3 DUSP8 TXNL4B ZNF426 FBXL3 DNAJC9 CLEC16A GRIP1 GFOD1 CUL3 ZNF222 HAMP TNS3 BCAS1 IFNA8 PELP1 AQP12A TUBGCP2 DNAH11 MUC4 CYP2A7 BCAS3 ZNF7 LPAR3 RWDD2B NCS1 HUWE1 RAB40AL SIGLEC6
